Gene lists read by software from the paper's tables and supplementary files (Rummagene). Names were converted to human gene symbols, whatever the organism studied; row order is not kept.

Genes (6): AKT1 CASP3 ERBB2 GAPDH JUN STAT3
Column: bt-33-3-529.nxml-Table_2-Antibody_name

Genes (5): AKT1 CASP3 ERBB2 JUN STAT3
Column: bt-33-3-529.nxml-Table_3-Target_gene

Genes (7): AKT1 CASP3 ERBB2 JUN MAPK1 PIK3CA STAT3
Column: bt-33-3-529-supple.pdf-0-Targets

Paper: PMC12059369
